Paper: PMC12435838 (part 1 of 2)
Source: Rummagene, which extracts columns of genes from supplementary tables. Genes are given as human symbols even where the study used another organism, and not in the table's order.

Column: jci-135-168962-s284.xls-Supplementary_Data_1-Unnamed_0
Genes (773): A2M ABCG1 ABHD17B ABI3BP ABLIM3 ACAP2 ACKR2 ACKR3 ACKR5 ACLY ACTN1 ADAM10 ADAM15 ADAMTS9 ADCY4 ADD3 ADGRA2 ADIRF ADRB2 AFAP1L1 AGFG2 AHNAK AKAP12 ANGPT2 ANKDD1A ANKHD1-EIF4EBP3 ANKS1A ANXA2 ANXA5 AP2A2 AP2M1 APH1B APLP2 APOD APOL3 APOLD1 APP ARAP3 ARF1 ARHGAP17 ARHGAP23 ARHGAP27 ARHGAP29 ARHGEF7 ARID5B ARL2 ARL4A ARL6IP1 ARPC1B ARRB1 ART4 ASAP1 ASGR1 ATN1 ATP11A ATXN3 B2M B3GNT7 BACE2 BAIAP2 BCAP29 BCAR1 BCL6B BCL7C BMP2 BMP2K BMX C1QTNF5 C2CD4B CALCRL CALD1 CALHM2 CALU CAMKK2 CARD10 CARD19 CASP4 CAST CAV1 CAV2 CCDC50 CCDC88A CCL14 CCL2 CCL21 CCN1 CCN2 CCND1 CCNL1 CD151 CD34 CD36 CD47 CD55 CD59 CD63 CD9 CD99 CDC25B CDC37 CDC42EP2 CDC42EP5 CDH5 CDK17 CDK2AP1 CDKN1A CDKN2C CDV3 CEP170 CEP68 CERS6 CFH CHRDL1 CHST12 CHST15 CLDN5 CLDND1 CLEC2B CLIC2 CLU CMTM3 CNKSR3 CNN3 CNRIP1 CNST CNTNAP3B COL4A1 COLEC12 CORO1C CPNE8 CRACR2B CREB5 CRIM1 CRIP2 CRTAP CSDE1 CSGALNACT1 CTNNB1 CTSZ CXCL2 CYB5R3 DAAM1 DBN1 DCHS1 DDX17 DDX3X DDX5 DEGS1 DHODH DLC1 DLGAP4 DLL4 DMTN DNAJA1 DNASE1L3 DOC2B DOCK5 DOCK6 DOCK9 DPYSL3 DST DUSP1 DUSP5 DUSP6 DYNC1H1 DYNLL1 EBPL ECSCR EDEM3 EDNRB EEF1G EEIG1 EFCC1 EFEMP1 EFHC1 EFNA5 EGFL7 EHD2 EIF1 ELAPOR2 ELF2 ELK3 ELMO1 ELN EMILIN1 EMP1 EMP2 ENG ENTREP1 EPB41L2 EPHA2 EPHB4 EPHX1 EPS15 ERG ERICH1 ETS2 EXOC3L1 EXOC6 F11R F2R F8 FABP4 FABP5 FADS3 FAM174B FAM43A FAM89A FBLIM1 FBLN2 FBN1 FBXO48 FCGRT FDPS FER FEZ2 FGD5 FGFR1OP2 FHL1 FILIP1 FILIP1L FKBP1A FLI1 FLNB FLNC FLRT2 FLT4 FMNL3 FN1 FOSB FOXP1 FRMD4B FRMD6 FRMD8 FRY FSCN1 FUS FXYD5 FXYD6 GABARAPL2 GABRE GALNT1 GALNT18 GARRE1 GAS6 GFOD2 GFUS GGT5 GIMAP1 GIMAP4 GIMAP5 GIMAP6 GIMAP7 GIMAP8 GIT1 GJA1 GJC2 GLIPR2 GLT8D2 GMFG GNAI2 GNAS GNB1 GNB2 GNB4 GNG10 GNG11 GNG12 GPM6A GPR146 GPSM1 GRAP GRN GTF2IRD2 GTF2IRD2B GUK1 GUSB GYPC H1-10 H3-3A H3-3B HAPLN3 HDAC7 HEBP1 HECW2 HES4 HHEX HIC1 HID1 HIP1 HLA-A HLA-B HLA-E HNRNPK HOMER3 HP1BP3 HRCT1 HS3ST1 HSP90AA1 HSP90AB1 HSP90B1 HSPA12B HSPA1A HSPA8 HSPB1 HTRA1 HYAL2 HYCC1 ID3 IFITM2 IFITM3 IGF1 IGFBP4 IGFBP7 IL33 IL6ST IL7 INO80C IPO11 ISG20 ITGA1 ITGA5 ITGA6 ITGA9 ITGB1 ITGB1BP1 ITGB4 ITSN1 JMJD1C JUN JUNB JUND JUP KALRN KANK3 KAT2B KBTBD11 KCNN3 KCTD12 KCTD17 KDM6B KDR KIAA1671 KLF2 KLF4 KLF6 KLHL3 KRTCAP2 LAMA4 LAMB2 LAMC1 LAPTM4A LAPTM5 LATS2 LAYN LBR LDB2 LENG8 LEPROT LGALS1 LGALS3 LGALS9 LIMK2 LIMS1 LMBR1 LMCD1 LMNA LMO2 LOC102724594 LOX LRCH2 LRP5 LRRC1 LRRC70 LRRC8A LRRC8C LRRFIP1 LTBP2 LTBP4 LTC4S LY96 LYN LYVE1 MACF1 MAF MAFF MAN1A1 MAP1B MAP1LC3A MAP3K11 MAP4K2 MAP4K4 MAP4K5 MAP7D3 MAPK3 MARCKS MARCKSL1 MDFIC MDK MED10 MEF2C MEGF6 MFAP2 MFAP4 MFNG MGAT1 MGST2 MICAL2 MIS18BP1 MKNK2 MMP14 MMP2 MMRN1 MPDZ MPG MPP7 MPRIP MRC1 MSRB3 MTDH MTUS1 MXRA7 MYADM MYC MYCT1 MYDGF MYH10 MYH9 MYL12A MYL12B MYL6 MYO1D N4BP2L2 NAMPT NARF NASP NBL1 NBPF15 NCK1 NEDD4 NFAT5 NFATC1 NFIA NFIB NFIC NFIX NFKBIA NIBAN1 NID1 NKTR NME1-NME2 NME2 NNMT NOTCH1 NOVA2 NPR1 NR2F1 NR2F2 NRN1 NRP2 NT5E NTAN1 NTS NUPR1 NXN OAF ODF2L OLFM1 OLFML2A OSBPL5 PAK2 PALD1 PARD6G PARVA PCBP2 PCDH12 PCSK6 PDCL PDE2A PDE4B PDGFA PDLIM1 PDLIM3 PDLIM4 PDPN PEA15 PEAK1 PEAR1 PECAM1 PELI1 PGM2L1 PGM5 PHACTR2 PHF14 PHLDA1 PHLDB2 PIEZO1 PIEZO2 PIM3 PKHD1L1 PLA2G4C PLAC9 PLEC PLEKHG1 PLEKHO2 PLK3 PLSCR4 PLXNA2 PMEPA1 PML PMP22 PNPLA2 POLR2L PPARG PPFIBP1 PPIA PPIC PPM1F PPP1R13L PPP1R15A PPP1R18 PPP1R2 PPP3CA PRCP PRKAR1A PRKAR1B PRKCH PRKCZ PRKG1 PROCR PROX1 PRR5 PRR5L PRSS23 PTMA PTMS PTPN12 PTPN14 PTPRE PTX3 PVR PXDC1 PXDN PXN QKI QSOX1 RAB11A RAB11FIP1 RAB11FIP5 RAB3B RABAC1 RAC1 RALA RALGAPA2 RALGDS RAMP2 RAPGEF5 RARRES2 RASGRP3 RASIP1 RASSF9 RBM3 RBMS1 RBMS3 RBP1 RC3H2 RCN1 RCSD1 RECK REEP1 REEP3 RELB RELN REXO2 RGL2 RGS16 RHOA RHOC RHOJ RNASEK RNF141 ROBO3 ROBO4 RPGR RPS2 RPS28 RPS3 RPS6KA2 RPS8 RRP12 RSRP1 RUNX1T1 RWDD1 S100A10 S100A16 S1PR1 SASH1 SBF2 SCARB2 SCARF1 SCN3B SCNN1B SDC3 SDCBP SEC11A SEMA3A SEMA3D SEMA6A SERINC1 SERINC3 SERPINB9 SERPING1 SERPINH1 SF1 SFXN3 SH2B3 SH2D3C SH3BGRL2 SH3BGRL3 SH3BP2 SH3GL1 SHC1 SHE SIRPA SLC24A1 SLC25A32 SLC26A4 SLC27A3 SLC35G2 SLC38A1 SLC38A2 SLC40A1 SLC41A3 SLC43A3 SLC44A2 SLC4A7 SLC9A9 SLCO2B1 SMAD1 SMAGP SMC4 SMOC1 SMTN SMYD2 SNCA SNCAIP SNCG SNTB2 SOCS3 SON SORBS3 SOX18 SOX4 SPHK1 SPPL2A SPRY1 SPSB1 SPTAN1 SPTBN1 SPTLC2 SQSTM1 SREK1IP1 SRGAP2B SRGAP2C SRGAP3 SRPX SRRM2 SSH1 ST3GAL1 ST3GAL6 ST6GALNAC3 STAB1 STMN1 STOM STON2 SULF2 SUN2 SYNM SYPL1 TAL1 TANC1 TBC1D15 TBL1XR1 TBX1 TC2N TCF4 TCF7L1 TEAD2 TFF3 TFPI TGFB1 TGFBR2 TGFBR3 TGM2 THBD THEM6 TIE1 TIMP1 TIMP2 TIMP3 TIPE1 TJP1 TLE1 TM4SF1 TM4SF18 TM9SF1 TMEM100 TMEM123 TMEM140 TMEM204 TMEM255B TMEM50A TMEM98 TMOD1 TMOD2 TMOD3 TMSB10 TNFAIP1 TNFRSF10B TNS1 TNXB TP53I11 TPD52L2 TPM3 TPM4 TRIM47 TRIOBP TSC22D2 TSHZ2 TSPAN11 TSPAN14 TSPAN15 TSPAN18 TSPAN4 TSPAN5 TSPO TTF1 TUBA1A TUBA1B TUBB TUBB6 TXNL4B UBC UBTD1 UNC5B USP13 USP31 UTRN UVRAG VAMP3 VAMP5 VAT1 VIM VSTM4 VWF WARS1 WASF2 WFS1 WWTR1 YBX1 YBX3 YIPF3 YTHDC1 YWHAH ZBTB20 ZDHHC14 ZEB1 ZFP36 ZFYVE21 ZNF385D ZNF467 ZNF521 ZNF706

Column: jci-135-168962-s284.xls-Supplementary_Data_2-Unnamed_0; jci-135-168962-s284.xls-Supplementary_Data_2-gene
Genes (128): ADIRF ARPC1A ATF3 BCL7C BRI3 CALM1 CCL2 CCN1 CD59 CD63 CD81 CD9 CDC42EP5 CDKN1A CLDN5 CLTA CTSH CXCL1 CXCL2 CXCL8 DAD1 DDIT4 DNAJA1 DNAJB1 DNASE1L3 EGR1 FCGRT FOS FOSB FOSL1 GADD45B GJC2 GNAI2 GNAS GNG11 GSN GYPC H1-10 HEBP2 HOXD8 HSP90AA1 HSPA1A HSPA1B HSPA8 HSPH1 HYAL2 ICAM1 INSIG1 IRF1 JUN JUNB KLF6 LAPTM4B LGALS3 LMO2 LSM3 MXD4 MXRA7 MYC MYL6B MZT2B NACA NDUFA11 NDUFA12 NDUFB5 NDUFB8 NDUFC2 NFKBIA NFKBIZ NHERF2 NRN1 NTS OAF PCBP2 PDCD10 PHLDA1 PLAC9 PLPP1 PNP POLR2L PPP1R14B PPP1R15A PTMS RAMP2 RAMP3 RASIP1 RELB RPL13 RPL21 RPL23A RPL27 RPL27A RPL3 RPL34 RPL37A RPL41 RPL5 RPL7 RPL7A RPL9 RPS11 RPS14 RPS18 RPS2 RPS20 RPS24 RPS27 RPS27A RPS29 RPS3A RPS4Y1 RPS6 RPS9 S100A6 SBSPON SNCG SOCS3 SOD2 SQSTM1 SRP14 TFF3 TNXB TOMM7 TRIB1 TSPO TXNIP UQCRB ZFP36

Column: jci-135-168962-s284.xls-Supplementary_Data_3-gene
Genes (1769): A2M A4GALT AAMP ABCG1 ABHD2 ABI3BP ABLIM1 ACADVL ACKR2 ACKR3 ACO1 ACOT9 ACP1 ACTB ACTN1 ACTN4 ACTR10 ACTR1A ACTR2 ACTR3 ADAM10 ADAM17 ADAMTS4 ADAMTS9 ADD1 ADD3 ADGRL4 ADIPOR1 ADIRF ADM ADRM1 AEBP1 AFAP1L1 AFF4 AGPAT5 AGTRAP AHNAK AHSA1 AIDA AIP AK2 AK4 AK6 AKAP12 AKAP13 AKAP9 AKR1A1 AKR1C1 AKR1C2 AKR1C3 ALDH2 ALDH3A2 ALDOA ALKBH7 AMD1 ANAPC13 ANAPC16 ANAPC5 ANGPT2 ANKRD11 ANKRD12 ANP32A ANTXR2 ANXA1 ANXA2 ANXA4 ANXA5 ANXA7 AP1S2 AP2S1 APH1A APIP APLP2 APMAP APOD APOL3 APOLD1 APP ARF3 ARF4 ARF5 ARF6 ARFRP1 ARG2 ARGLU1 ARHGAP29 ARHGEF10 ARHGEF12 ARID4B ARID5A ARID5B ARL15 ARL5A ARL6IP1 ARL6IP5 ARL6IP6 ARL8B ARPC1A ARPC1B ARPC2 ARPC3 ARRDC2 ARRDC3 ASAP1 ASH1L ASRGL1 ASXL1 ATF3 ATF4 ATG3 ATP1A1 ATP1B3 ATP6AP2 ATP6V0B ATP6V0C ATP6V0D1 ATP6V0E1 ATP6V1B2 ATP6V1C1 ATP6V1F ATRAID ATRX ATXN10 ATXN3 AUP1 B2M B3GAT3 BACE2 BAG1 BAG3 BAG6 BAX BAZ1A BCAP29 BCAP31 BCAR1 BCCIP BCL7C BCLAF1 BDP1 BECN1 BHLHE40 BID BIRC3 BLVRB BNIP3 BNIP3L BOD1 BORCS7 BPTF BRD2 BRI3 BRK1 BTBD3 BTF3L4 BTG2 BTG3 BUB3 BZW1 BZW2 C1QBP C1R CACYBP CALCOCO2 CALCRL CALD1 CALM1 CALR CAMK2D CAMTA1 CANX CAP1 CAPN2 CAPNS1 CAPZA1 CAPZA2 CARD19 CARHSP1 CASP4 CAST CAV1 CBX3 CCDC107 CCDC124 CCDC50 CCDC71L CCDC80 CCDC82 CCDC85B CCDC86 CCDC90B CCL2 CCL21 CCNB1IP1 CCND1 CCNDBP1 CCNG1 CCNI CCNL1 CCT2 CCT3 CCT4 CCT5 CCT6A CCT7 CCT8 CD151 CD164 CD200 CD24 CD36 CD46 CD47 CD58 CD59 CD63 CD68 CD74 CD81 CD99 CDC123 CDC25B CDC26 CDC42EP2 CDC42EP5 CDC50A CDH13 CDH5 CDIPT CDK16 CDK4 CDKN1A CDKN1C CDKN2D CDV3 CEBPD CEP170 CEP85L CFAP36 CFAP97 CFDP1 CFH CFL2 CFLAR CHD4 CHD9 CHIC2 CHMP1B CHMP3 CHMP4A CHMP4B CHTOP CHURC1 CIRBP CISD1 CKS1B CKS2 CLDN5 CLDND1 CLEC2B CLIC1 CLIC2 CLIC4 CLK1 CLK3 CLN8 CLPP CLPTM1 CLTA CLTC CLU CMAS CMTM6 CMTM7 CNBP CNIH1 CNIH4 CNKSR3 CNN3 CNOT7 CNPY3 CNRIP1 COA3 COA4 COL18A1 COL4A1 COL4A2 COL6A2 COLEC12 COPB2 COPS2 COPS5 CORO1B CORO1C COX16 COX17 COX4I1 COX5A COX6A1 COX7A2L COXFA4 CPNE1 CPNE3 CPNE8 CPSF6 CREB3 CREB5 CREBRF CREM CRIM1 CRIP1 CRIP2 CRTAP CSNK1A1 CSNK2B CSRNP1 CSRP2 CST3 CSTB CTHRC1 CTNNAL1 CTNNB1 CTSB CTSD CTSH CTSL CTSS CTSZ CTTN CUEDC2 CXCL1 CXCL2 CXCL3 CXCL8 CXXC5 CYB5A CYB5B CYB5R3 CYBA CYC1 CYLD CYSTM1 DAAM1 DAB2 DAD1 DAPK3 DAZAP2 DBI DCTD DCTN2 DCTN3 DCXR DDIT3 DDIT4 DDOST DDRGK1 DDT DDX17 DDX18 DDX21 DDX39A DDX3X DDX46 DDX5 DECR1 DEDD DEK DERL1 DERL2 DGUOK DHPS DHRS7 DHX36 DKK3 DLC1 DNAJA1 DNAJA2 DNAJB1 DNAJB11 DNAJB4 DNAJB9 DNAJC1 DNAJC3 DNAJC7 DNAJC8 DNTTIP2 DOCK5 DOCK9 DONSON DPM2 DPP4 DPP7 DPYSL2 DPYSL3 DRAM1 DSP DST DTNBP1 DUSP1 DUSP23 DUSP3 DUSP6 DUT DYNC1H1 DYNC1I2 DYNC1LI2 DYNLL1 DYNLRB1 DYNLT3 ECE1 ECHDC1 ECSCR EDNRB EEA1 EEF1A1 EEF1B2 EEF1G EEF2 EEIG1 EFEMP1 EFNA1 EFNB2 EGFL7 EGLN2 EGLN3 EHD2 EID1 EIF1 EIF1B EIF2S1 EIF2S2 EIF3A EIF3H EIF3I EIF3J EIF3L EIF3M EIF4A1 EIF4A2 EIF4E2 EIF4EBP1 EIF5B EIF6 ELF2 ELK3 ELL2 ELOVL1 ELOVL5 EMC2 EMC3 EMC4 EMC6 EMC7 EMCN EMD EMP1 EMP2 ENG ENO1 ENSA EPAS1 EPB41L2 EPC1 EPHX1 EPN1 EPS15 ERG ERH ERICH1 ERO1A ERP29 ERP44 ERRFI1 ESAM ETFA ETS1 ETS2 EWSR1 EXOSC8 F11R F2RL3 F8 FABP4 FABP5 FAM107B FAM114A1 FAM133B FAM162A FAM32A FAM3C FBL FBLN5 FBXO7 FBXW5 FCGRT FDFT1 FDPS FDX1 FEZ2 FGFR1 FGL2 FHL1 FILIP1 FILIP1L FIP1L1 FIS1 FKBP1A FKBP2 FKBP4 FLNA FLNB FLOT2 FLT4 FMNL2 FMOD FN1 FNBP4 FNIP2 FNTA FOS FOSB FOXN3 FOXP1 FPGS FRMD4B FSCN1 FSTL1 FTH1 FTL FUNDC2 FUS FXYD6 FYRD1 G3BP1 GABARAP GABARAPL1 GABARAPL2 GADD45A GADD45B GADD45GIP1 GALNT1 GALNT15 GALNT18 GAPDH GAS6 GATA2 GBE1 GBP2 GCOM1 GDI1 GDI2 GGT5 GHITM GIMAP1 GIMAP4 GIMAP5 GIMAP6 GIMAP7 GIMAP8 GJA1 GLRX3 GLS GLUL GNAI2 GNAS GNB1 GNB2 GNG10 GNG11 GNG12 GNG5 GNPTG GOLGA7 GOLGB1 GOLPH3 GORASP2 GPBP1 GPI GPM6A GPR108 GPR137 GPRC5B GPX4 GRINA GRN GRPEL1 GRSF1 GSDMD GSN GSTK1 GSTM3 GSTO1 GSTP1 GTF2I GUK1 GUSB HAGH HAPLN3 HAX1 HDAC2 HDLBP HEBP1 HERPUD1 HES1 HES4 HEY1 HIF1A HIGD1A HILPDA HINT1 HIPK3 HK1 HLA-A HLA-B HLA-C HLA-F HM13 HMBOX1 HMGA1 HMGN2 HMGN3 HMGN4 HMOX1 HNRNPA0 HNRNPA1 HNRNPA2B1 HNRNPAB HNRNPC HNRNPD HNRNPF HNRNPH1 HNRNPH2 HNRNPR HNRNPU HOMER3 HOXD8 HP1BP3 HPCAL1 HS3ST1 HSCB HSD17B11 HSD17B12 HSD3B7 HSF1 HSP90AA1 HSP90B1 HSPA1A HSPA1B HSPA5 HSPA6 HSPA8 HSPB1 HSPG2 HSPH1 HTATIP2 HTRA2 HYAL2 HYCC1 IAH1 IARS2 ICAM1 ICAM2 ID1 ID2 ID3 IER2 IER3 IER3IP1 IER5 IFI16 IFITM2 IFITM3 IFNAR1 IFNGR1 IFNGR2 IFRD1 IFRD2 IFT43 IGF1 IGFBP4 IGFBP7 IK IL32 IL6ST ILF2 ILK IMP3 IMP4 IMPDH2 INSIG1 INSIG2 IPO11 IQCK IRF1 IRF2 IRF2BP2 IRF7 IRF8 ISCA1 ISCU ISG15 ISG20 ISYNA1 ITGA5 ITGA6 ITGAV ITGB1 ITGB1BP1 ITM2C JAGN1 JAK1 JMJD1C JUN JUNB JUND JUP KANK3 KCTD12 KDELR1 KDM6B KDR KDSR KEAP1 KGD4 KHDRBS1 KIAA1191 KLF10 KLF2 KLF3 KLF4 KLF6 KLHDC2 KLHDC3 KLHL24 KMT2A KNOP1 KPNB1 KRT10 KRTCAP2 KTN1 KXD1 LAMA4 LAMB2 LAMC1 LAMP1 LAMP2 LAMTOR1 LAMTOR4 LAP3 LAPTM4A LAPTM5 LAYN LDB2 LDHA LEPROT LGALS1 LGALS3 LGALS9 LGMN LITAF LMAN1 LMNA LMO2 LOX LPP LRP10 LRPAP1 LRRC59 LRRFIP1 LRRFIP2 LSM2 LSM4 LSM6 LTBP4 LTBR LUC7L3 LUZP1 LY6E LY96 LYAR LYN LYPLA1 LYPLA2 LYRM1 LYRM4 LYVE1 M6PR MACF1 MAD2L2 MAF MAF1 MAFF MAGOH MAN1A1 MANF MAP1B MAP1LC3B MAP2K1 MAP3K8 MAP4 MAP4K5 MAPK1IP1L MARCKS MARCKSL1 MAT2B MAX MBNL1 MBNL2 MCFD2 MCL1 MCUR1 MDFIC MDH1 MDH2 MDK MEA1 MED28 MEDAG MEF2A MEF2C METAP2 METTL9 MFF MGAT1 MGLL MGP MGST2 MGST3 MID1 MIDN MIEN1 MIF MKLN1 MLF2 MMADHC MMP14 MMRN1 MOB2 MOB4 MORC3 MPC1 MPP7 MPST MPZL1 MRC1 MRPL13 MRPL14 MRPL15 MRPL20 MRPL28 MRPL36 MRPL37 MRPL41 MRPL52 MRPL57 MRPS12 MRPS15 MRPS16 MRPS18B MRPS18C MRPS24 MRPS6 MRPS7 MSN MSRB3 MT1X MT2A MTCH2 MTDH MTPN MTUS1 MVB12A MVP MXRA7 MYADM MYC MYCBP2 MYCT1 MYDGF MYH9 MYL12A MYL6B MYLIP MYO6 MYZAP MZT1 MZT2B N4BP2L1 N4BP2L2 NAA10 NAA20 NAA38 NADK2 NAMPT NANS NAP1L1 NAPA NARF NBN NCK1 NCKAP1 NCOA4 NCOA7 NCOR1 NDFIP1 NDRG1 NDUFA13 NDUFA3 NDUFA6 NDUFA9 NDUFAB1 NDUFAF3 NDUFB1 NDUFB10 NDUFB2 NDUFB4 NDUFB6 NDUFB7 NDUFB8 NDUFB9 NDUFC1 NDUFS2 NDUFS5 NDUFS6 NDUFS7 NDUFS8 NDUFV2 NECAP2 NELFE NEO1 NFAT5 NFATC1 NFIA NFIB NFIC NFKB2 NFKBIA NFKBIZ NGDN NGRN NHERF2 NHP2 NINJ1 NIPA2 NIPBL NKTR NME2 NMT1 NNMT NOB1 NOL7 NOP10 NOSIP NPC2 NPEPPS NR1H2 NR2F1 NR2F2 NR3C1 NRBP1 NRN1 NRP2 NSA2 NT5C3A NT5C3B NT5E NTAN1 NTMT1 NTPCR NUCB1 NUCKS1 NUCLEOLIN NUDCD2 NUDT21 NUDT4 NUDT5 NUDT9 NUFIP2 NUPR1 NUTF2 NXN NXT1 OAF OAZ1 OAZ2 OCIAD1 ODC1 ODF2L OLA1 OLFM1 OPTN ORMDL1 OSBPL1A OSER1 OSMR OSTC OSTF1 OTUB1 P4HA1 P4HB PABPC1 PACSIN2 PAIP1 PAIP2 PAK2 PALM PAM PARD6G PARP1 PARP14 PARVB PCBP1 PCBP2 PCID2 PCM1 PCMTD1 PCNP PDAP1 PDCD10 PDCD4 PDCD5 PDCD6 PDCD6IP PDE1A PDE2A PDIA3 PDIA4 PDIA6 PDK4 PDLIM1 PDLIM4 PDPN PEA15 PEBP1 PECAM1 PEF1 PELI1 PEPD PERP PEX11B PFDN2 PFKL PFKP PFN1 PGAM1 PGD PGK1 PGM1 PGM5 PGRMC1 PHACTR2 PHB1 PHB2 PHF11 PHF3 PHF5A PHLDA1 PHLDB2 PIEZO1 PIH1D1 PIK3C2B PIN1 PIR PITHD1 PITPNB PKHD1L1 PKM PLA1A PLAC9 PLCG2 PLEC PLIN2 PLPP1 PLPP3 PLSCR1 PLSCR4 PML PNISR PNN PNP PNPLA2 PNPLA8 PNRC1 PNRC2 PODXL POLD4 POLR2E POLR2H POLR2J POLR2L POMP PPA1 PPDPF PPFIBP1 PPIA PPIB PPIC PPP1CA PPP1R12A PPP1R14B PPP1R15A PPP1R18 PPP1R2 PPP2R1A PPP3CA PPP3CC PPP4C PPP6C PQBP1 PRCP PRDX1 PRDX2 PRDX3 PRDX4 PRELID1 PRELID3B PRKAR1A PRKCZ PRKRA PRMT1 PRMT2 PROCR PROX1 PRP4K PRR13 PRRC2C PRRG4 PRSS23 PSENEN PSIP1 PSMA1 PSMA2 PSMA3 PSMA4 PSMA5 PSMA6 PSMB1 PSMB10 PSMB2 PSMB3 PSMB5 PSMB6 PSMB7 PSMB8 PSMB9 PSMC1 PSMC2 PSMC3 PSMC4 PSMC5 PSMC6 PSMD1 PSMD11 PSMD12 PSMD2 PSMD3 PSMD4 PSMD6 PSMD7 PSMD8 PSME1 PSME2 PSMF1 PSMG2 PTGES3 PTMA PTMS PTP4A2 PTPN14 PTPRE PTRH2 PTTG1IP PUF60 PWP1 PXDC1 PXDN QKI R3HDM4 RAB10 RAB11A RAB11B RAB11FIP1 RAB13 RAB14 RAB18 RAB1B RAB24 RAB27A RAB5C RAB6A RAB7A RAB9A RABAC1 RABGGTB RAC1 RAD21 RAD23A RAI14 RALBP1 RALGAPA2 RALY RAMP2 RAMP3 RAN RAP1A RAP1B RARRES2 RASD1 RASGRP3 RB1CC1 RBBP4 RBBP6 RBM17 RBM25 RBM3 RBM39 RBM4 RBM42 RBM7 RBM8A RBMS1 RBMX RBPJ RBPMS RBX1 RCAN1 RCN1 RCN2 RDH14 RDX REEP3 REEP5 REL RELA RELB RELN REV3L REXO2 RFC1 RGS16 RHBDD2 RHOA RHOB RHOC RHOG RHOJ RICTOR RNASEH2C RNASEK RNF114 RNF13 RNF149 RNF167 RNF181 RNF5 RNH1 RNPS1 ROBO4 ROCK1 ROCK2 RORA RPGR RPL10 RPL10A RPL12 RPL13A RPL15 RPL17 RPL18A RPL21 RPL22L1 RPL23 RPL23A RPL26 RPL27 RPL27A RPL3 RPL31 RPL32 RPL34 RPL35 RPL35A RPL36A RPL37 RPL37A RPL38 RPL4 RPL41 RPL7 RPL7L1 RPL8 RPL9 RPLP0 RPLP1 RPLP2 RPN1 RPN2 RPP21 RPS10 RPS11 RPS13 RPS15A RPS16 RPS17 RPS18 RPS19 RPS19BP1 RPS2 RPS20 RPS25 RPS27 RPS27A RPS27L RPS28 RPS29 RPS3 RPS5 RPS6 RPS9 RRAGA RRBP1 RSL24D1 RSRC2 RSRP1 RTCB RTF1 RTN3 S100A10 S100A11 S100A13 S100A4 S100A6 S1PR1 SAR1B SARAF SARNP SASH1 SAT1 SBDS SBSPON SCAF11 SCAMP2 SCAMP3 SCARB2 SCN3B SCOC SCP2 SDC4 SDCBP SDF2 SDF2L1 SDF4 SDHA SDHC SDHD SEC11A SEC11C SEC13 SEC61A1 SEC61B SEC61G SEC62 SEMA3A SEMA3D SEMA6A SEPHS2 SERINC1 SERINC3 SERP1 SERPINE1 SERPING1 SERPINH1 SERTAD1 SESN3 SET SF1 SF3A2 SF3B1 SF3B2 SF3B4 SF3B6 SFPQ SGCE SGIP1 SGK1 SH3BGRL SH3BGRL2 SH3BGRL3 SHC1 SHISA5 SHMT2 SIN3B SIRPA SKAP2 SKP1 SLC16A3 SLC16A7 SLC25A3 SLC25A37 SLC25A39 SLC25A5 SLC25A6 SLC29A1 SLC2A3 SLC35G2 SLC38A1 SLC38A2 SLC39A1 SLC39A14 SLC39A7 SLC3A2 SLC40A1 SLC41A1 SLC43A3 SLC44A2 SLC4A7 SLC50A1 SLC52A2 SLC5A3 SLC75A1 SLTM SMAD1 SMARCB1 SMC3 SMIM10L1 SMIM12 SMIM3 SNAP23 SNAPC1 SNCA SNCG SNRNP27 SNRNP40 SNRNP70 SNRPA SNRPA1 SNRPB SNRPC SNRPD2 SNRPE SNRPF SNRPG SNRPN SNTB2 SNX1 SNX17 SNX2 SNX3 SNX6 SNX9 SOCS2 SOCS3 SON SORBS3 SOX4 SP100 SPAG9 SPCS1 SPCS2 SPCS3 SPG21 SPHK1 SPPL2A SPTAN1 SPTBN1 SPTLC1 SQSTM1 SRA1 SRP72 SRP9 SRPK1 SRRM1 SRRM2 SRSF2 SRSF3 SRSF5 SRSF9 SS18L2 SSBP1 SSNA1 SSRP1 ST3GAL6 ST6GAL1 STAG2 STAP2 STARD3NL STARD7 STAT5A STC1 STIP1 STK32B STMN1 STOM STOML2 STRAP STT3A STUB1 STX11 STX4 STX7 STXBP6 SUGT1 SULF2 SUMO1 SUMO2 SUN1 SUPT4H1 SURF4 SVIL SVIP SWAP70 SYNCRIP SYNE1 SYNE2 SYNGR2 SYNM SYPL1 SZRD1 TAF1D TAGLN2 TALDO1 TAP1 TAP2 TAPBP TAX1BP1 TBC1D15 TBC1D8 TBCB TBK1 TBPL1 TBX1 TC2N TCEA1 TCEAL3 TCF25 TCF4 TCTN3 TEAD2 TECR TERF1 TEX30 TFF3 TFG TFPI TGFB1 TGFB1I1 TGFB2 TGFBR2 TGFBR3 TGIF1 THBD THRAP3 THSD1 TIE1 TIFA TIMM10 TIMM17A TIMM17B TIMMDC1 TIMP1 TIMP2 TIMP3 TIPRL TJP1 TKT TLL1 TLN1 TM2D1 TM2D3 TM4SF1 TM4SF18 TM9SF1 TM9SF2 TM9SF3 TMA7 TMBIM1 TMBIM4 TMBIM6 TMCO1 TMED10 TMED2 TMED3 TMED5 TMED9 TMEM115 TMEM120A TMEM126B TMEM140 TMEM147 TMEM14C TMEM165 TMEM179B TMEM183A TMEM204 TMEM205 TMEM208 TMEM255B TMEM38B TMEM43 TMEM45A TMEM50A TMEM59 TMEM70 TMOD1 TMOD3 TMSB10 TMSB4X TMTC1 TMX1 TMX4 TNFAIP1 TNFAIP2 TNFAIP3 TNFAIP8 TNFRSF10B TNFRSF14 TNFRSF1A TNFRSF4 TNFSF10 TNIP1 TNIP2 TNRC6B TNXB TOMM22 TOMM5 TOMM7 TOP1 TOR1AIP2 TPI1 TPM4 TPR TPST2 TRA2B TRADD TRAM1 TRAPPC3 TRAPPC5 TRIM22 TRIM56 TRIM8 TRIOBP TRIP10 TSC22D1 TSC22D3 TSC22D4 TSG101 TSHZ2 TSPAN12 TSPAN14 TSPAN3 TSPAN4 TSPAN5 TSPAN7 TSPO TSSC4 TTC1 TTN TUBA1A TUBA1C TUBB TUBB4B TUBB6 TUFM TUSC2 TUSC3 TWF1 TWF2 TXN TXNDC12 TXNDC9 TXNIP TXNL1 TXNRD1 TYMP U2AF1 U2SURP UACA UBA1 UBA3 UBALD2 UBAP1 UBB UBC UBE2A UBE2B UBE2D1 UBE2D3 UBE2E1 UBE2E3 UBE2I UBE2J1 UBE2L6 UBE2V1 UBE2V2 UBE2W UBXN1 UBXN4 UFC1 UFM1 UGP2 UNC50 UQCR10 UQCRB UQCRC1 UQCRC2 UQCRFS1 UROD UTRN UVRAG VAMP2 VAMP3 VAMP5 VAT1 VCP VDAC1 VDAC3 VGLL4 VIM VKORC1 VMP1 VPS13C VPS26A VPS29 VPS35 VPS37A VPS51 VPS72 VTI1B VWF WAC WASL WBP2 WDR1 WDR45 WDR83OS WFS1 WNK1 WSB1 WTAP WWTR1 XBP1 XPNPEP1 XRCC5 XRCC6 XRN2 YBX3 YES1 YIF1A YIPF3 YPEL2 YTHDC1 YWHAB YWHAH YWHAQ YWHAZ ZBTB16 ZBTB20 ZBTB38 ZFP36 ZFP36L1 ZFP36L2 ZNF22 ZNF267 ZNF292 ZNF385D ZNF580 ZNF581 ZNF638 ZYX
